Paper: PMC3420883
Source: Rummagene, which extracts columns of genes from supplementary tables. Genes are given as human symbols even where the study used another organism, and not in the table's order.

Column: pone.0043277.pdf-3-Unnamed_0
Genes (6): TAS2R1, TAS2R30, TAS2R43, TAS2R45, TAS2R46, TAS2R7

Column: pone.0043277.pdf-6-Unnamed_1
Genes (8): TAS2R1, TAS2R10, TAS2R16, TAS2R4, TAS2R40, TAS2R43, TAS2R45, TAS2R7
